Paper: PMC12066244 (part 5 of 11)
Gene lists read by software from the paper's tables and supplementary files (Rummagene). Names were converted to human gene symbols, whatever the organism studied; row order is not kept.

Column: FSN3-13-e70239-s001.xlsx-2-Unnamed_104
Genes (85): ACOT11, ADH4, ADH5, AKR7A3, ALDH16A1, APOA1, BCHE, CAP2, CCT5, CDK16, CFTR, CLEC12A, CLEC18B, CNGA2, COMT, CP, CYCS, CYP46A1, CYP4X1, DAO, DCP1B, DDX47, DMC1, DNAJC5, DNPEP, ERO1A, FFAR4, FN1, FNTA, FTH1, GATA6, GCGR, GGT7, GPC6, GRM2, GSR, HDAC10, HGF, HTRA2, LMAN2, MAP2K1, MAP3K20, ME2, MRPL12, MT-CO1, MX2, NMBR, NOX3, NTHL1, OPRM1, OR8K3, OSBPL6, PDF, PKLR, PMM1, PNCK, POR, PPARG, PPEF1, PRSS12, PRSS22, PRUNE1, PSAT1, RAP2A, RHBDL2, RPE65, RPL3, RPS27A, SEC61A1, SIRT2, SLC22A16, SLC25A3, SLC30A5, SLC5A11, SLC6A15, SLC6A20, SPTLC2, SULT1B1, TBC1D21, TMPRSS11A, TMPRSS9, UGT1A10, UGT1A7, YIF1A, ZFAND4

Column: FSN3-13-e70239-s001.xlsx-2-Unnamed_105
Genes (84): ABCG5, ABHD14A, ABHD17A, ACMSD, ADRA1D, AKR1E2, ALB, ALDH2, AP1M1, APBA1, BAG5, BCO1, BEAN1, BUB1, CCNH, CD14, CDC34, CHEK1, CLPX, CMPK2, COMT, CSNK2A2, CYP1A1, DCK, DDI2, DLAT, EVC2, F12, FARSA, FBXL13, FERMT2, FMO4, FN1, FOXB1, GSTA1, H3-3B, HNF4A, HSDL2, HTRA1, IL10, KAT7, KIF11, KIF26A, MAPK1, MAPK3, MED21, MMP1, MMP2, MRPL13, MTOR, NANOG, NFKBIB, NOS3, NPL, NSUN7, OPN1SW, OR5B21, PIK3CA, PLAT, PMS1, PPARG, PPP1R21, PROCR, PRSS27, PYGM, REN, RFPL4B, RHO, RNASEL, RPL3, SEC11C, SLC2A8, SLC38A2, SLC7A5, STOML3, TAS2R38, TBK1, TBL1XR1, TPSG1, TTF1, TUBD1, VPS13B, VWA1, ZIC2

Column: FSN3-13-e70239-s001.xlsx-2-Unnamed_106
Genes (84): ABCB11, ABCG5, ACLY, ACSM5, ADRA1A, AGXT, AIMP2, ALB, ALOX15B, CDK4, CIB4, CKAP5, CLHC1, CRH, CRYAA, CS, CYP11A1, DIP2C, DUS4L, ECEL1, EEF2K, ELP1, FA2H, FKBP10, GAD1, GCNT4, GFPT2, GK2, GNAI1, GPR176, GPT, HACD1, HBG1, HPGDS, HSD17B10, HSPE1, LIPA, LRGUK, MACF1, MAP3K10, MARCHF4, MPP7, MT-CYB, NICN1, NINJ1, NPY1R, OR4K5, OTC, PARL, PCK2, PLCL1, PMAIP1, POLR2J, PRSS53, PTPRG, RAB11B, RBMS2, RGS18, RHBDL2, RIOK2, RPLP1, SAR1B, SCNN1B, SETD6, SFRP5, SGTA, SLC26A3, SLC2A5, SLC3A1, SLC45A2, SLC9A4, SMYD4, SQLE, SRD5A1, TCF7L1, TEAD3, TECR, THBS4, TLR7, TMPRSS3, TP73, TUBG2, TXNDC5, UBE2R2

Column: FSN3-13-e70239-s001.xlsx-2-Unnamed_107
Genes (79): ABCG2, ABHD12B, ACBD7, ACLY, ADH4, ADHFE1, APP, ARHGEF1, C1RL, CA9, CAT, CD1D, CDK16, CLEC18B, COX10, CSF3R, CTSA, CWC22, CXCL8, CYB5R4, CYP17A1, DIP2B, DPM1, DUOX1, EPHA10, ERN1, FBP2, FLNA, GNG2, GPR85, GPX1, GUSB, GYG1, GZMK, HBZ, HSD17B13, IGF1, KIF5C, KMO, LAP3, LDHD, LRP1, MAPT, MED18, METAP2, MOS, NDUFAF5, PCBP3, PDIA4, PDK3, PDK4, PFKL, PLPBP, PLPP1, PMPCB, PRKAB1, PSMA4, RNFT1, RPS25, SAT1, SEC63, SLC15A1, SLC24A1, SMPD2, SNAI1, SNX30, SOD1, STK17A, SURF4, TGS1, TMPRSS11D, TPSAB1, TUBA3E, TUBB2B, UGT3A2, UIMC1, WFDC1, YIF1B, ZNHIT2

Column: FSN3-13-e70239-s001.xlsx-2-Unnamed_108
Genes (76): ABCG2, ABHD11, ACAT1, ALDH16A1, ALDOC, ALOX5, ATP13A1, ATP8B2, BAG4, CASP9, CAT, CLHC1, COMT, CTH, CYP2A6, CYP2R1, CYP2S1, CYP7B1, DCLRE1A, DCP2, DHDH, DRD5, ENTPD3, EPB41, FGF7, FMO3, FPGS, GCG, GLB1L3, GLIS1, GPR4, GPT2, GRM3, HNRNPAB, HPR, HSD17B3, ICAM3, KCNC3, KIF11, LEP, LIG1, LVRN, MELTF, MRAS, MRPS9, NCS1, NGB, NXNL2, PDE7A, PFN4, PLAAT2, PPARG, PRMT6, PSMD11, PUDP, QSOX1, RAB8B, RCN3, REPIN1, SCARB1, SLBP, SLC24A1, SLC26A7, SLC2A13, SLC30A2, SLC39A9, SLC6A18, SNAP25, SNRNP70, SPICE1, TAC1, TAS2R4, TTC21B, UBE2D2, UCP3, UGT2B17

Column: FSN3-13-e70239-s001.xlsx-2-Unnamed_109
Genes (77): ACAA2, ACOT4, ACOT7, ACSL4, ACSL5, ACTBL2, ALB, ALDH5A1, ALOX5, AMER1, APEX2, ATP5MF-PTCD1, ATRX, BCAT1, BCHE, CA7, CARNS1, CAT, CES4A, CFB, CNGB1, COL14A1, CTU1, CYP2A7, CYP3A4, DBH, DLAT, DPP6, EIF1B, EP300, FADS3, FOXO1, FYN, GIN1, GNAI3, GNAT3, GNL3, GSTA3, GTPBP3, GUSB, H1-10, HLA-B, HSPE1, HTR3A, IL17A, IREB2, KLHDC9, KRT72, LDHD, LIPM, LOX, MC5R, ME2, MED12, METAP2, NOX5, NSF, NUCB2, NUDT9, OPRM1, OR4N4, PDSS1, PLA2G4E, PLPP2, PRKX, PRSS33, PSMB4, PTH2R, SLC9A3, SOX9, TMPRSS9, TNF, TOP2A, TXN, XPNPEP1, ZC3H12B, ZNF777

Column: FSN3-13-e70239-s001.xlsx-2-Unnamed_110
Genes (77): ACSS2, ACTL8, ALDH2, ARVCF, B3GAT2, C1RL, CASP9, CDK5, COG4, CREB1, CSNK2A2, CYP1A1, CYP4Z1, DHRS1, DKC1, DRC5, ECE2, ECHS1, EDN1, EIF4E, EPAS1, EYA1, F12, FCGR2B, FFAR4, FGF12, FOXB2, FRAT1, GATA1, GLI4, GPR68, HDHD2, HGD, HMGCL, HOXD9, HPR, HSPA12B, HSPA1B, INPP5B, ITK, KIF1C, L3HYPDH, LRP6, MED21, MROH2B, MRPL24, MYH2, NEXN, OPRK1, PAPSS2, PCBP2, PCCA, PLD1, PRSS48, PRSS55, PSMD11, PYROXD2, PYY, RABGGTB, RGS14, RUSC1, SERPIND1, SOX2, SQOR, TAP1, TARS3, TAS1R2, TBX2, TBXAS1, TNF, TXN2, UBE2D3, UGT1A1, UGT1A7, UGT2B7, UGT3A2, YWHAG

Column: FSN3-13-e70239-s001.xlsx-2-Unnamed_111
Genes (78): ABCC5, ACACB, ADCY1, ADRA2A, ADRA2C, AHR, AIFM3, AKR1B1, ALDH16A1, ALDH5A1, ALG2, AMPD3, BCKDHB, CARM1, CASP3, CASP4, CD207, CDK1, CLEC2L, CPA3, CYP1A2, CYP4V2, CYP4X1, DGKA, DMC1, DNAJC16, EDN1, ENGASE, FKBP10, FN1, GCG, GLUD1, GMPPB, GPR65, GPT2, HDAC7, HLA-B, HP, HSP90AA1, IDI1, KAT8, KCNAB3, KIFC2, KMO, LONP2, LRTOMT, LVRN, MAPK1, MCRS1, MRTO4, MTOR, NOS2, NTHL1, PARS2, PLCD4, PLEC, PON1, PPARGC1B, PPIL4, PRKACG, PRSS8, PUDP, REL, RGS1, RHBDF1, SLC9A1, SNRPB, SOCS5, SPICE1, STEAP3, SULT2B1, TBXAS1, TMPRSS11B, TRUB1, UAP1, XPO6, XYLT1, YARS2

Column: FSN3-13-e70239-s001.xlsx-2-Unnamed_112
Genes (75): ABHD11, ACOX1, ACTR1A, ADGRL3, ADH5, AMPD2, AQP1, ATF2, BCKDHB, BCO1, CAT, CCL2, CDK6, CIT, CLCN1, CORIN, CWC27, CYCS, CYP26B1, CYP27B1, CYP2D6, DLAT, ERN1, FASN, FLOT2, GALK2, GPX1, H3-3A, HELZ2, HERC4, HSD17B1, IGF1, ITGA10, JAK3, KLK10, LACTB, LIPT2, MAPK1, MAPK13, METTL1, MICAL3, MYB, NPEPPS, NPFFR1, NYNRIN, OTP, PCK2, PLG, PPA2, PPCDC, PREB, PRSS55, PTGS2, RAC3, RAD51AP1, RHBDF1, RHOA, RNF145, SAMD8, SLC61A1, SMAD5, SRR, SRSF4, STARD4, STK39, SULT1C3, TDRD15, TEC, TESC, TPSD1, TPSG1, TRDMT1, UCK2, UGT2B7, VKORC1

Column: FSN3-13-e70239-s001.xlsx-2-Unnamed_113
Genes (75): ABCA1, ABCE1, ABCG8, ACCS, ACP3, ADCY4, ADD1, ADHFE1, AGXT, AHCYL2, AICDA, ALOX5, ASCL4, ATRX, BCHE, CABP7, CBR4, CCND1, CD244, CR1L, CTSS, CYBRD1, CYP21A2, CYP2B6, CYP3A5, CYP4A11, DNAJC30, ERN1, FBXO42, FOXD4L3, GALNT2, GSTM4, GUSB, H2AC18, HECA, IDE, IGF1, KLK1, LPL, METTL21C, MLXIP, MSH3, MT-ND1, MYO3B, NAPSA, NHP2, OVCH1, PDSS2, PEMT, PFKFB1, PPAT, PRKACA, PSMA1, PSMA5, PXDN, RASL12, RHO, SAGE1, SERPINA7, SHMT2, SIRT4, SLC6A20, SLC9A9, SQLE, STAT1, STK39, TLR10, TMPRSS12, TNFRSF1A, TNFRSF21, TTC16, TUBA1A, UGT1A7, XYLB, ZNF470

Column: FSN3-13-e70239-s001.xlsx-2-Unnamed_114
Genes (75): ABHD2, AIFM1, ALOX5, APOM, BCL2L14, CD274, CETN1, CLEC18B, CLEC5A, COPS5, CXCL8, CYP4X1, ERCC5, FBXW7, GALR2, GFPT2, GLB1L, GLP2R, GPR52, GPR85, GPT2, GTF2B, GZMK, HAS1, HBQ1, HSD3B7, HSPA4, KCNAB3, KCNK5, LEMD3, LIPM, LTA4H, MED12, MED13, MED31, MIP, MRPL2, NARS2, NDUFV1, NEK6, NMRK1, NUP98, NUTF2, OTC, POLR3B, POR, POU5F1, PPARGC1B, PPM1B, PRKAB2, PTGER2, RAB1B, RAB33A, RAP2B, RCVRN, RPL19, RPL3, RPS23, RTL1, RUSC1, SCNN1A, SERPINB5, SH3BGRL3, SLC45A2, SSTR2, TAAR2, TBXAS1, TMPRSS11A, TMPRSS11B, TRAPPC9, TSR1, TTC16, UCK2, UGT1A8, UMPS

Column: FSN3-13-e70239-s001.xlsx-2-Unnamed_115
Genes (73): ABHD17C, ADD3, AGO1, AKR1C2, AKR7A2, ALDH18A1, AR, ARFGAP1, ARL5B, BCAT1, CA2, CACNA1G, CAT, CDK8, CEP70, CHRM1, CHRNB1, CLEC4M, CLNK, COX5B, CYP26C1, CYP2C18, DLD, DSTYK, ECHDC1, EXOSC4, FAAH, FBXW11, GALK2, GBA2, GNAI1, GPR50, GSTA3, GSTP1, H3-5, HK3, HMCES, HPS3, HSPA5, KLK5, LDHD, LYN, MCM6, MPP3, MRPL2, MT-ND5, NAPSA, NME1-NME2, NMRK1, NPEPPS, OXTR, PKM, PLA2G5, PLG, PNKP, POLR3B, PPARG, PYY, RAB33B, SDC2, SLC26A2, SLC9A3, SOX9, SSR4, SULT1B1, TECRL, TGFB1, UBE2B, UBXN7, UGT2B15, VARS1, ZDHHC24, ZNF76

Column: FSN3-13-e70239-s001.xlsx-2-Unnamed_116
Genes (71): ABCC6, ACACB, ACO1, ACOT2, ACSL4, ACSS1, ALDH3A2, ALDH3B2, ALDH5A1, ALG11, APP, AQP2, ARID4A, ATAD2, CAT, CCND3, CDK18, CFB, CHRM1, CKB, CXCL8, CYB5A, CYP1A1, CYP4A11, DNAJA2, EPHX4, ERVFRD-1, FGGY, FOXC1, HAL, HELZ2, HMGCS1, HP, HSPA1L, IGLL5, KIDINS220, KIFC3, LIPT2, LPL, MED21, MRPL1, MTHFD2, MTR, MYH11, NOS2, NPBWR1, OVCA2, PCDH19, PELI3, PLA2G4D, PLD1, POR, PPIA, PPIH, PRDX4, PSMA7, PTGS2, RALY, RPE, RPL8, RPS21, SIRT1, SLC23A1, SLC26A3, SLC5A12, STEAP4, TMPRSS11A, TMPRSS11D, UPK2, VCAM1, VIPR2

Column: FSN3-13-e70239-s001.xlsx-2-Unnamed_117
Genes (72): ACCS, ACOX3, ADCK5, ADH5, AKR1B1, AKR1C3, ALDH3B2, ALDH8A1, ANGPTL4, BCHE, BCO1, CABP4, CARS1, CASP3, COMT, COQ2, CRYM, CSF1R, CTRC, CYP1A2, CYP2B6, CYP2C19, DDB1, DPYSL4, DSC1, FKBP10, GCG, GHSR, GLUD2, GNG2, GYS2, HBS1L, HMGCS2, HSD3B1, IGF1R, IGFBP2, KAT6B, KCNG2, KDM5B, LANCL2, LPO, MDH2, MMP2, MOCOS, NCOA3, NME1-NME2, NUP85, OSBPL10, OTP, PAFAH1B1, PDLIM1, PFKM, PLP2, POP7, PPAT, PPCS, PTGER2, RAB9B, S1PR2, SCARB1, SEC11C, SLC2A13, SLC6A3, SOAT1, SREBF1, STAT1, SURF4, TAS2R8, TELO2, TESC, TMX3, UBE2G1

Column: FSN3-13-e70239-s001.xlsx-2-Unnamed_118
Genes (71): ABCD3, ABHD17B, ABL1, ACACB, ACAT1, AKR1C2, ARL9, ASNS, BAX, CAPNS2, CHRFAM7A, COASY, COL9A1, COX5A, CTRC, CYB5R4, CYP1A1, DPP7, EEF1G, EPHA2, ERN1, FKBP4, FOXK1, GABARAPL2, GGA1, GOLGA3, H2AC8, HBG1, HDAC10, HEPH, HMGCR, HPR, IFNA17, KCNB1, LIPM, LRTOMT, MLF2, NRTN, OBSCN, OMA1, ONECUT3, PGR, PNOC, PNPLA6, PPP3R1, PRG3, PRSS55, PSMA4, RNPEP, RPL3L, S100B, SCD5, SCG5, SEMA3A, SI, SLC39A5, SNRNP70, STT3A, TFDP3, TNNT1, TPSD1, TPSG1, TSSK3, TUBA1B, UBQLNL, UQCRC1, VASN, VPS41, ZDHHC5, ZNF521, ZSWIM2

Column: FSN3-13-e70239-s001.xlsx-2-Unnamed_119
Genes (68): ABCG5, ACOX1, ACSM3, AGR3, AGXT2, AKR1B10, ARMC8, CALML5, CGN, CMA1, CSF2, CTSW, CYP7B1, D2HGDH, DBT, DNAJB14, DPP8, EDNRA, ELAC1, FASN, FDX2, GBA1, GLS, GPR27, GPX1, HDHD2, HDHD5, HIPK1, HPR, IDH3B, IGF1, IGF1R, IMPDH1, KCND3, KLK1, MED24, MGMT, NLGN2, NTMT2, NUDT15, OASL, OSBPL11, PHEX, PIK3C2A, PIM1, PKDCC, PMPCB, PPARGC1B, PPP3CA, PRKG1, PXDNL, RAB36, RASL10A, RENBP, SEL1L3, SERPINA11, SERPINB3, SERPINB5, SLC6A3, TNF, TPSG1, TSNARE1, UBE2K, UGP2, UGT3A2, USP44, ZBTB6, ZZEF1

Column: FSN3-13-e70239-s001.xlsx-2-Unnamed_120
Genes (67): ABCC1, ACACB, ACADS, ACP3, ACTB, ACTC1, AKR1E2, ALDH3B2, ALPG, ATP5F1B, ATP8B3, BAX, C4BPB, CCR8, CELA2B, CIB2, CLEC12B, CREB1, CTRC, CYP2A13, CYP2R1, DBT, DHTKD1, EBF1, ECHDC1, EEF1A2, EIF5B, EPB41L2, ESD, FAHD1, FMO2, GADD45A, GCG, GLDC, GPT, GPX8, GUK1, GZMK, HSPH1, IDI2, LACTB2, LIPF, LONP2, MED4, MSRA, NCOA2, NDUFS2, NGB, NME1-NME2, NXT1, OPRK1, PMM2, PPP4C, PSMB10, RAB25, RAB8B, RHBDL3, RPL10A, RPL4, SLC1A1, SLC1A4, SLC6A15, SSTR5, TMPRSS11B, TMPRSS9, UGT2A1, UGT2B15

Column: FSN3-13-e70239-s001.xlsx-2-Unnamed_121
Genes (64): ACOX1, ADRA1A, ALDH18A1, ALDOC, ALG5, APOB, ARPC1A, ATP5PF, CA13, CAT, CCNA1, CELA2B, CHAT, CLCNKA, CRPPA, CSNK2A2, CXCL16, CXCL6, CYP2A7, DPH5, EEPD1, EFCAB13, EHHADH, FAHD1, GCG, GGT5, GLDC, GPX6, HRH4, HSPA1L, HTRA1, IGF1, IGFBP1, KLB, KRT71, LPL, LY75-CD302, MDH1, MED27, MT-ND5, NPY1R, OC90, PLG, PNLIP, POU5F1, PPP2CB, PYGL, RCVRN, RHOB, RRM2, SERPINE1, SH3BP5, SLC13A4, SLC26A2, SLC5A3, SLC67A2, SLC6A7, SLC9A9, STX18, THNSL2, TRPT1, TUBB2B, TUBD1, XPO6

Column: FSN3-13-e70239-s001.xlsx-2-Unnamed_122
Genes (67): ABCA10, ABHD14A, ACLY, ACSL4, ADH6, AIFM1, AKR1E2, ALDH18A1, BCHE, C9orf85, CALML6, CAMKK1, CCKBR, CFB, CLEC18B, CLEC9A, CLIC6, COMT, CYP17A1, CYP2S1, CYP46A1, CYP4A22, DAZL, DBT, DHDDS, ELOVL2, FOXB1, FRRS1, GAST, GLRX5, GPKOW, GUCA1C, HTRA4, KIF11, LCTL, LRTOMT, MED19, MMP2, MPP7, MYBL1, NARF, NOXRED1, OC90, PDF, PDHA2, PHKA1, POLD1, PRKAG1, PROC, PTPRF, RGS7, SCARB1, SEC14L1, SLC2A8, SLC5A5, SLC5A8, SOD3, SQSTM1, STARD7, THBS4, TMPRSS11A, TOP2B, TRPM7, TUBA3D, UGCG, UPP1, WEE1

Column: FSN3-13-e70239-s001.xlsx-2-Unnamed_123
Genes (64): ABHD10, ACOT7, ACSS2, AGTR2, ALB, ALDH3A2, AOC2, APOA1, ARL6, ASMT, BACE2, CBR4, CELA2A, CHEK2, CHRNA4, CYP21A2, CYP27B1, CYP4B1, DBH, DHRSX, DNMT1, ERCC6L2, ERO1A, FARSA, FEN1, FKBP7, FN1, GLB1L, HNRNPAB, HPGDS, HSD17B12, ISCA2, LNPEP, MMACHC, MRPL39, MRTO4, NAGLU, NOS2, NPL, OR5B3, OVCA2, PCK2, PFN1, PHF20L1, PIN1, PLA2G5, PLEK, PPP3R1, PROC, RAB1A, RPL3, SAMD14, SGPP2, SKIC8, SLC15A2, SLC9A5, SNCA, TGFB1, TLR4, TREH, UGT2A3, UQCRC1, XPNPEP2, ZAP70

Column: FSN3-13-e70239-s001.xlsx-2-Unnamed_124
Genes (65): ABCG2, ABHD17A, ACLY, ADAM32, ADRA2C, AGO3, ALDOC, ALPG, ANG, ARF4, ARF5, CFH, CMA1, CORO1A, CSF1, CYBB, CYP1A1, CYP4F3, CYP7A1, DAO, DBT, EIF3I, EPRS1, FER, FLAD1, FOSL2, GFPT2, GNAT3, HACL1, HACL2, HCAR2, HHIPL1, HIBCH, HPGD, KALRN, KLK10, KRABD2, LDHD, LPL, MCAT, MIPEP, MOGAT1, NDUFS7, NTHL1, P2RY2, PPP2CA, PRPF31, PSMA4, PSMC5, PSMD11, RAPGEF5, SATL1, SLC2A9, SOD3, SSTR2, SYP, TPSD1, TRIB2, TUBA3E, UGT2B7, UGT3A2, WEE2, XPO1, YBX2, ZNF439

Column: FSN3-13-e70239-s001.xlsx-2-Unnamed_125
Genes (64): ABCG8, ACOX2, ACTC1, ADH1B, AKR1B10, AKR1C3, AKR7A2, ARL1, B4GALT2, CAD, CARNS1, CASP8, CAT, CELA2A, CHAT, CHMP1B, CLEC4A, CXCR4, CYP2B6, CYP2C8, DBH, DERL3, DHRS4L2, EXOC2, EXTL1, FAHD1, FAM20C, FDX2, GEN1, GRPR, GUCY2C, HABP2, HAGH, HELZ2, HLA-B, IKZF5, INSIG1, KLK10, LACTBL1, LIPJ, MTIF2, MTNR1B, ODR4, OVCA2, PDE7B, PFAS, PFKP, PMPCB, PTBP1, RERG, SC5D, SLC16A6, SLC22A11, SOX5, SREBF1, STATH, STK11, SULT2B1, TDRD3, TMPRSS11D, TOPORS, TTC32, ZAP70, ZW10

Column: FSN3-13-e70239-s001.xlsx-2-Unnamed_126
Genes (66): ABCC2, ABL2, ACACB, ACAT1, ACCSL, ACP4, ACTR1A, ADCK2, ADH7, ALB, ALDH7A1, ALDOC, ATF6, BACE1, BCHE, BCL2L14, CDIPT, CELA2B, CES2, CPA3, CRYZL1, CX3CR1, CYP2A13, CYP2A7, CYP2C19, CYP4A11, DNAJC4, DPH5, ECHS1, FA2H, FANCM, FBXO3, FOXJ1, GATM, H1-8, HFM1, HSPA12A, KLK1, KLK13, LACTBL1, LIN9, MED26, MKI67, MMP1, MRPL43, MTHFD2L, OVCH1, PAX1, PCCA, PLPP6, POLR2L, PRKCG, PRTN3, RARA, RBMX2, RDH14, RIT2, SLC16A10, SLC25A11, SLC47A2, STX3, TCN1, TOP2B, TUBG2, UGP2, UGT2B7

Column: FSN3-13-e70239-s001.xlsx-2-Unnamed_127
Genes (63): ABCC1, ACOX1, ACSS2, ADAP2, ADCY8, ARFGAP1, ARG2, CA2, CAT, CDK7, CLCNKA, CLEC1B, CTSE, CYB5R3, DIAPH1, DOLPP1, E2F3, ENO1, FKBP4, FOXD3, GLO1, GNRHR, GRHPR, GRM5, HABP2, IL10, IL2, IMPA1, INSRR, KIDINS220, LIPK, MAPK1, MED17, MIP, MLN, MMP7, MROH7, NPHS2, OPRM1, OSBPL5, PLG, POLR2F, PON1, PROC, PRTN3, QRFPR, QTGAL, RDH11, SCAND3, SLC22A3, SLC31A2, SLC9A2, SMAD5, SREBF1, TM7SF2, TPMT, TPSD1, TSPAN12, TSSK2, UBE2D1, UGP2, UMPS, ZCCHC13

Column: FSN3-13-e70239-s001.xlsx-2-Unnamed_128
Genes (64): ABHD1, ACLY, ACOX3, AKR1C2, ASMTL, ATP6V0D2, CCND1, CDK4, CDK5RAP2, CYP4Z1, DNPEP, DRD3, F5, FABP1, FAXDC2, FGFR1, FOXN1, GCK, GPAT4, GPR39, GPR65, H3-3A, HKDC1, HPR, IL1RN, KCNK2, KLK5, KRT1, LIPA, LIPF, LPIN3, NCOR2, NOD1, NT5E, NUAK2, OR5AC2, OVCH1, PLA2G10, PNLIP, PPEF1, PRKCE, PSMB5, RAB11B, RAD51D, RALY, REN, RGS7, RTN1, SI, SKAP2, SLC3A1, SLC7A13, SLC9A5, SPNS2, SRD5A1, TFDP1, TRUB1, TSR3, TTC32, TUBD1, UGT2A3, UGT2B4, UNG, ZNF521

Column: FSN3-13-e70239-s001.xlsx-2-Unnamed_129
Genes (62): ABCA12, ABCD2, AK7, ALDH2, ARHGEF25, ARL6, BBC3, CALML3, CCNF, COASY, CUBN, CXCL8, DBH, EHHADH, ETFB, F10, FOSL2, FOXO1, GGT5, GPR27, GPT2, HACL1, HKDC1, IDNK, KIF20A, KLF4, L3HYPDH, LDHAL6A, LEP, LIPF, LRP2BP, MED27, MRPL46, MYT1, NEK7, NFS1, PDSS1, PLA2G10, PLXNA3, PMM1, POGLUT2, POLG, PSMB10, QRSL1, RALGAPA1, RHOBTB1, RNF181, ROR1, SCD5, SEC14L3, SLC25A31, SPG7, SRMS, STK39, SUCNR1, SULT2A1, TBXAS1, TNFRSF11B, TNFSF14, UBA1, UMPS, VDR

Column: FSN3-13-e70239-s001.xlsx-2-Unnamed_130
Genes (61): ACACB, ALG5, ASNS, ATP5PO, CA13, CELA2A, CTSK, CTTN, CYP2D6, CYP2R1, CYP4F22, DBT, DKC1, DLX6, DNAJA1, DPYSL3, ERAP2, EXOSC10, FMO4, GALR1, GFPT2, GNE, HEMK2, HMGCR, HPGDS, HTR1A, KLHL27, LIG1, MAP3K7, MCL1, MDH1B, MED18, NCOA5, NMBR, NPFFR2, NR1H2, PKD2, PLAT, PMM1, PRKAG2, PSEN1, PSMC5, PTGS2, RAD51C, RPL8, SAMM50, SLC22A12, SLC25A45, SLC9A6, SMARCA2, SPNS1, SRR, SUCLG2, SULT2A1, TAS2R5, TBL1XR1, TNFRSF11B, UBE2Z, UGT2A1, XRN2, ZNF184

Column: FSN3-13-e70239-s001.xlsx-2-Unnamed_131
Genes (60): ABCA1, ABCG5, ABHD17C, ABL1, AIMP1, AKR1C2, ALDOC, ALK, AMY1C, CD207, CHAT, CHKB, COQ8B, CTRC, CYP46A1, DNAJB12, DYRK1A, EGLN1, EIF4EBP1, F11, FDPS, GALR3, GOT1, GPC5, GUCY2D, HLA-DQA1, KCNC2, KLHDC3, KLK5, LEP, LHPP, LOX, MC5R, MELK, MRPL1, NANS, NUP160, P2RY12, PDILT, POTEB, PRKAG1, PTGS2, PYROXD2, QSOX1, RBMX2, RCL1, SERPINB12, SI, SLC1A3, SLC25A11, SLC6A9, SRR, TMPRSS11D, TMPRSS5, TNFRSF10A, TP73, TPSAB1, TRMT61A, VTN, YARS1

Column: FSN3-13-e70239-s001.xlsx-2-Unnamed_132
Genes (61): ABCB11, ACACB, ACSM6, ADCY8, AGRN, AKR1B10, ALOX15B, AMPD1, CARM1, CTSD, CYCS, DAB2IP, DDX39B, DIP2B, DNMT1, DNTT, DYRK3, EIF5B, EPX, ERCC2, ETFB, FEN1, FOXR1, GABARAPL1, GHDC, GPR150, GPX1, GPX4, GUSB, HABP2, HSD3B1, KCNJ13, KCNQ3, KLK13, KLK15, MAG, MAPK6, MIF, MYL11, MYL4, NANOG, PITPNM3, POLR2J, POU5F2, PRSS55, RBM46, RNASE3, RNF39, RPS3A, SKA3, SLC23A3, SLC6A16, SQLE, SRR, STARD5, TESK2, TLK1, TOP2B, TRAF7, TUBG2, WARS1

Column: FSN3-13-e70239-s001.xlsx-2-Unnamed_133
Genes (59): ABCA12, ACR, ACYP1, ADPRM, ADRA2C, ARF6, ATP12A, BHMT, CA13, CABP5, CAT, CHAT, CLK1, CPA1, CTSK, CYP1A2, CYP2S1, DNAJA2, EFS, EHHADH, EIF4H, FOXE1, GATA6, GP6, GPR119, GRM5, GSTA1, GSTA2, GYS1, HGF, HS3ST5, ITPA, KDR, MAPK3, MMP2, MTNR1B, NDUFS3, NEFM, PGA4, PKLR, PNLIP, POR, PRKDC, PRUNE1, PXDN, RAP2B, SLC20A2, SLC29A3, SPTLC3, SRM, STOML3, TIE1, TPH1, TUBA1A, TUBAL3, UBB, UBE2R2, VIPR2, YARS1

Column: FSN3-13-e70239-s001.xlsx-2-Unnamed_134
Genes (57): ACSM3, ADD1, AKAP4, ALDH18A1, ARL16, ATG7, AVP, BATF, CALML4, CCNB1, CES2, CHEK1, CTH, CTRC, CYP2W1, DNAJC24, DYNC2I2, EIF2AK3, EPHA6, EVPL, F10, F11, GLP1R, GPX6, GSS, HBA1, HECA, HSPA5, JAK1, JMJD1C, KCNAB3, KCNIP4, KCNQ2, LMLN, MCF2, MED24, MRPL32, MT-ND2, NTHL1, NUDT14, PDF, PIN4, PITPNM1, PMM2, PPP2CA, PRPF19, PRSS27, RP2, SDHB, SDHD, SLC22A1, SLC25A1, SLC9A6, SLC9A9, TMPRSS11D, UBE2A, UQCRC2

Column: FSN3-13-e70239-s001.xlsx-2-Unnamed_135
Genes (57): AANAT, ACSM4, ADCY4, AQP2, ARF4, ASNS, ATP6V0A1, AZIN2, B4GALNT2, CA2, CALR3, COL4A3, CSF2, CYP2C19, CYP4F3, DAZL, DDB1, ECE1, FADS1, FGFR2, FNTA, FOS, FOXK2, GPX1, HGF, HSD17B8, IDH2, IMPDH1, KCNJ10, KCNK1, KLHL18, KMO, LHX3, MNX1, MYH8, NOP58, NOS2, OXTR, PPIC, PRSS12, PRSS53, RFK, RGS6, RHOC, SCD5, SLC9A4, SLC9A5, SNCA, SRMS, STEAP4, SURF4, SV2A, TDP2, TGFB2, TMPRSS11B, TTLL3, VARS1

Column: FSN3-13-e70239-s001.xlsx-2-Unnamed_136
Genes (57): ACP4, ACTC1, ACTR6, ADRB1, ALDH1A1, ALDH5A1, APOB, ATP6V0A2, AUH, BACE1, BCO1, BLNK, CASP9, CCS, CDIPT, CDK5, CMA1, CPS1, CRH, CYB5A, CYP4V2, DLG1, EDNRA, EPS15, ERAP2, FOXD2, GPX2, GRP, HAL, HBZ, HDHD5, HMGCL, HNRNPAB, JAK2, KCNV2, MED16, MED31, MRPL17, MT-ND2, NMT2, PAICS, PJA2, PLG, PNPLA6, PRTN3, RAC3, RGS1, RPSA, RRAS2, SEPTIN6, TCF7L1, TECRL, TMTC1, TXN2, UBA52, UGT2B11, ZDHHC19

Column: FSN3-13-e70239-s001.xlsx-2-Unnamed_137
Genes (57): ABCG1, AIMP1, AK9, AMT, APOA1, APOB, ARL6, ASMTL, ATP7B, BOLA2B, BSG, CDC6, CDK8, CDS1, CHRNA4, CYTH3, DNAJC18, DNAJC24, DNAL4, ECHS1, EPRS1, EXOSC9, FLT1, GSTP1, H1-0, HDAC4, HMGCL, HMGCR, HUNK, KDR, KLK13, KLKB1, LIPA, MED17, METAP1D, MLN, NAP1L3, NMI, NR0B1, ODC1, OGDH, PAICS, PDHB, PDIA4, PKN1, PON1, SERPINA6, SLC29A3, SLC2A3, TAP1, TAS2R10, TMEM115, TMPRSS11A, TMPRSS15, UGT1A4, UGT2A3, XYLT2

Column: FSN3-13-e70239-s001.xlsx-2-Unnamed_138
Genes (55): ABCA2, ACACB, ACOT2, ACTB, AP5B1, APEX1, CD4, CDK16, CELA2B, CHMP1B, COQ2, COX10, EEF1E1, FBL, FMO3, GPN3, GPR37, GRID1, HIBCH, HMGCR, HOXD1, ID2, IHH, KMO, LPO, MAP3K20, MAPK1, MEF2A, MKI67, MMP9, MT1X, NAALADL2, NCOR2, NTSR2, PDSS2, PDXP, POLG, PROKR2, PRPSAP2, PRSS27, RAP2B, RAPGEF2, REL, RSAD2, SDF4, SDHD, SIRT1, SLC9A4, SOD1, STRN3, SULT1B1, TH, TNFRSF17, TUBB2B, YARS2

Column: FSN3-13-e70239-s001.xlsx-2-Unnamed_139
Genes (55): ACR, ACTL6B, AKR1B10, APOA1, ATP6V1D, BACE2, BBOX1, BLK, CES4A, CRY1, CYP26C1, CYP3A4, DDX4, DENR, ECHDC1, ECHS1, ECI2, EFCAB7, EXOSC9, FGF18, FGF9, FOXP2, GAD1, GNL2, GPX1, GUSB, HMGCLL1, HSPE1, IREB2, LIN54, LIPN, NAPA, PGAM1, POU4F1, PPCS, PRSS53, PSMD7, PTGS2, PXDNL, PYGM, RHEBL1, RPS6KA3, RUSC1, RXRA, SCD5, SHMT2, SLC1A1, SLC26A6, SLC2A5, SLC30A1, SREBF1, UBIAD1, UGT2B15, UMPS, YARS2

Column: FSN3-13-e70239-s001.xlsx-2-Unnamed_140
Genes (55): ACAA2, ACAD9, ACSM4, ACSM6, AQP3, ARL11, ASPG, BACE1, BCHE, CAPN15, CDC6, CDK5, CELA3B, CTRC, CYP4A22, DERL1, DOK2, EBPL, EFTUD2, EPHA10, EPHA6, FADS1, FASN, GPX1, GRIN3B, GSTA2, HRH4, HSPA12A, HTRA4, IRS1, LIPA, LTA4H, LZTS2, MDH2, MED1, MRPL27, MYH9, NPFFR1, PENK, PHEX, PKN2, PROC, PSMC5, RIDA, RPLP2, RRAS2, SCD, SERPINB12, SLC13A4, SOD1, SPEG, TNFRSF11B, UGT1A7, UGT2A1, ZNF141

Column: FSN3-13-e70239-s001.xlsx-2-Unnamed_141
Genes (52): ACTR1A, ADCY10, ALB, CACNB2, CELA2A, CHRM3, CIB3, CSMD3, CYP3A4, DPP9, GATA2, GATA6, GCG, GLB1, GNPNAT1, GPT, GSTP1, HBD, HOXD1, HSF5, ISG20, ISOC2, KCNS2, KDR, KRT18, LDLR, LIPG, LRTOMT, MTHFD2L, NCOA3, NMNAT2, NTRK1, P4HB, PDSS1, PPT2, PRDX5, PRKCZ, PXDN, RPL5, SCD, SCD5, SIRT2, SLC9A6, SRPX, SRR, SS18, SSTR1, TACR1, TOMM20L, TUBA3E, VARS1, ZNF551

Column: FSN3-13-e70239-s001.xlsx-2-Unnamed_142
Genes (54): ABCA9, AGTR2, ALDH7A1, APOB, ARC, B2M, BATF3, CASP3, CBR4, CELA3B, CKM, CPT2, CRYZL1, CXCL11, CYP2A13, CYP2C8, DCX, DHCR7, DNAAF4, DNAJB12, DNM1, ECHDC2, EGFR, EPO, F11, FLNA, FOXK1, GALR1, HABP2, KRABD2, LBX1, LCT, MAX, MOS, MT-ATP6, NFKB2, PDSS1, PFKFB1, PPA2, PTEN, RHEB, RNF126, SERPING1, SLC1A6, ST20-MTHFS, TAS1R3, TIMM9, TMEM250, TPH2, UGP2, UGT2B7, WSCD2, ZNF296, ZNF92

Column: FSN3-13-e70239-s001.xlsx-2-Unnamed_143
Genes (53): ABHD13, ADRA2C, ALOX5, ATG4B, ATP8B4, BLK, BRS3, BUD23, CELA2A, CELA2B, CHRM1, CHRNE, COX10, CRISP2, CYP2A13, CYP2A7, DNM1, ELOVL2, EPS8, F12, FADS3, FGFR3, FGFR4, GATM, GOT1, GPX2, GUSB, HPCA, HTR1F, KLK5, LRP2BP, MAP1LC3B, MAPK7, MSH3, MYL5, OGFOD1, OR8A1, PDIA2, PDXP, PLA2G1B, PLCB2, POLR3H, SI, SLC1A6, SLC22A2, SLC30A4, SPO11, SULT2A1, TCEA1, TEC, TMPRSS15, TMPRSS5, WNT1

Column: FSN3-13-e70239-s001.xlsx-2-Unnamed_144
Genes (53): ABHD17A, ADRA1D, ADRB1, AGXT, APOA1, CAMKV, COG2, COX10, CSNK1G2, CTH, CYP4B1, CYP4X1, EIF4E, EP300, EPHA7, ETFB, EXOSC10, FABP1, FEN1, GRPR, H3-3B, HGF, HPR, KCNJ4, KLK13, KLK5, LDLR, MEST, MINDY1, MLH1, MYH9, NPR1, NXPH4, PAQR7, PFKFB1, PITRM1, PLA2G1B, PPP3CB, PROC, REEP4, RRAD, SCG5, SEPTIN5, SERPINB9, SLC26A4, SURF4, TALDO1, TOP2A, TPM4, TRIM23, UGT2B11, WDFY2, YJU2

Column: FSN3-13-e70239-s001.xlsx-2-Unnamed_145
Genes (52): ABHD17A, AKR1C3, AKR1E2, APOB, APOD, ARHGEF1, CAT, CDK18, CIB4, CYB5A, CYB5R4, CYP1A1, CYP2B6, CYP4F3, DDAH1, DNAJC11, EIF5AL1, F12, FABP1, FBLIM1, GLB1, HABP2, HP, HPN, IMPA1, LGALS1, LMAN1L, LRRK2, LVRN, MED19, NME8, NOX4, PGA3, PON2, PRSS27, PSME2, RAB40B, RPS27A, SDHA, SEC14L4, SFTPA1, SIRT2, SIRT4, SLC13A5, SLC22A5, SLC6A2, SQLE, TMPRSS2, TNFRSF25, TSSK3, UHMK1, ZP3

Column: FSN3-13-e70239-s001.xlsx-2-Unnamed_146
Genes (53): AACS, ABCA10, ADH4, ADRA1A, AFG2A, ALDH3B2, APAF1, AQP7, CALB2, CARM1, CCL27, CD81, CDK9, CELA2A, CHDH, CRMP1, CSNK1G1, CXCL10, DCP2, DDB1, DHX8, DPP8, EPRS1, F5, FASN, FRAT2, GEMIN6, GEN1, GPX8, HHIPL1, IDH2, KBTBD7, KCNJ9, LACTB2, LDLRAP1, LTF, NCOA2, PDE6A, PDE7B, PRSS53, PSEN1, PYGB, RIDA, RNF145, SARS2, SDC3, ST20-MTHFS, TAF5, TBC1D30, THRA, TNNT3, TOP2B, UROD

Column: FSN3-13-e70239-s001.xlsx-2-Unnamed_147
Genes (52): ABHD14A-ACY1, ACOT1, ACTC1, AFP, AGXT2, ALAS2, ALDH18A1, ALDH7A1, ALG2, APOA1, ARL5A, CAPS2, CDS1, CENPA, CETN1, CRX, CRY1, EIF5AL1, ERAP2, F10, FMO2, GPR83, HABP2, HSD17B14, HTR1A, KLK13, LCT, LIPI, MAN1A1, MAPK3, METRN, MGMT, PAPSS1, PLA2G2D, POU6F2, PRSS37, PSAPL1, RET, RGS10, RTL1, SCARB1, SHMT2, SLC6A8, SLC7A10, TBXA2R, TLL1, TMPRSS5, TOP1MT, TRPV1, TTBK1, VASP, ZNF460

Column: FSN3-13-e70239-s001.xlsx-2-Unnamed_148
Genes (53): ACOX1, ACTR1A, AIMP1, APOA2, ARSD, B2M, CFD, DCAF1, ENTPD5, ERAP1, ERP44, EXOSC9, FA2H, FOXI1, GFPT2, GPR21, GSTO2, HEPH, HSD3B7, KIRREL2, KLK15, LDHAL6B, LONP2, LRRK2, MAPK1, MBOAT4, MCTP1, MOGAT1, NCOR1, OGDH, PCNX2, PDSS2, PGA5, PGK2, PIH1D2, PTCHD3, PTN, PXDN, RPL3, SLC22A5, SLC26A1, SLC2A8, SLC6A3, SLC7A1, SLC9A2, SMS, STAU1, TOP2B, TSSK1B, UBE2E2, UGT2A3, UGT2B10, YBX2

Column: FSN3-13-e70239-s001.xlsx-2-Unnamed_149
Genes (51): ABCG2, ACR, ACSS3, ADRA1B, ANKRD18B, ATP2B3, BTAF1, CALB1, CAT, CDC6, CHP1, CMBL, CRYZL1, CS, DDI2, DLST, ETFB, FAT1, FOSL1, FZD4, GAMT, GPR132, GRHPR, H3-3B, HBB, HGF, KCNAB1, KCNK18, KLRK1, LIF, MAGOHB, MBTPS2, MED1, MED15, MT-ND4, NDUFAF5, NME6, POU3F3, PPP3R1, PSKH1, PSMD10, PTPRG, RHOA, RPL3L, RPL8, RPS6KA2, SEC61A1, SLC30A5, STRN4, TRMT1L, ZFP36L2

Column: FSN3-13-e70239-s001.xlsx-2-Unnamed_150
Genes (51): ABHD2, ADCK1, ADCY6, ALDH18A1, AMPD2, ASPG, CASP9, CCR5, CEL, CPNE5, CRYAA, DCTD, DIAPH2, EFCAB3, EIF1B, ENTPD8, FERMT2, FLT1, FOXD3, GALR2, GPR37, H1-6, HINT2, HOMER2, HP, HPN, HTR1A, IFNG, JAK3, KLB, KLK13, KLK15, LACTB2, LDLR, MED26, MTAP, NME8, PGS1, PPCS, RAB33B, RNASEH2A, RPSA, SAR1B, SEC14L5, SLC36A1, SLC9A4, SMARCD3, STEAP3, TM9SF1, UGT2B28, YARS1

Column: FSN3-13-e70239-s001.xlsx-2-Unnamed_151
Genes (51): ABCB7, ACOX3, AKIRIN2, ALDH7A1, CA7, CALR, CD81, CDK8, CDKN2C, CELF5, CHMP4C, COMT, CRLS1, CRYZL1, CTSH, CYP2A7, CYP4F22, DRD3, ERN1, ETFB, F10, F12, GALR3, GPX8, HAL, LPO, MAP2K1, MED7, MS4A13, NANS, NME3, NME6, PCK2, PFKM, PFN2, PPCDC, PRKG1, RGS21, RHOJ, SDHAF2, SERPINF1, SPEN, SPG7, SSH3, STX7, TMPRSS11D, TMPRSS15, TMPRSS5, TRNAU1AP, VIP, ZNF497

Column: FSN3-13-e70239-s001.xlsx-2-Unnamed_152
Genes (49): ACP7, ADCK2, ADH1B, AGT, ALG2, ALG5, AUH, BCKDHB, CCKBR, COX10, CPT2, CTSG, CXCL6, CYP2A6, CYP4Z1, DPYSL5, EDNRA, ELAVL1, GIN1, HBG1, HPGDS, HSPA4, KCNAB3, KCNT1, LPCAT1, MARS2, MTNR1B, NDUFAF6, NDUFS2, NME6, NPEPPS, NUDT9, PCDH17, PCTP, PRKX, PSMD2, PTGR3, RAC2, RBM14, RETN, SARS2, SLC47A2, SMAD9, SV2C, TAMALIN, TEK, TPM4, ZBTB11, ZDHHC20

Column: FSN3-13-e70239-s001.xlsx-2-Unnamed_153
Genes (51): ADCY1, AIFM3, AKAP11, ALAS2, ALB, ALDH8A1, ALOX5, ANKRD1, ATF2, AUH, CELA3B, CISD2, CLEC5A, CXCL8, DIP2B, DPYSL4, ECI2, EIF2AK3, ELF1, ELP6, EPX, F10, FADS3, FBXW7, KISS1R, KLHL1, KNL1, KRT26, LIMK2, LOX, LPO, MCCC1, PDIA4, PON1, PRPSAP1, PRSS12, PXDNL, PYGB, RAB14, RPL7A, SERPINA7, SLC6A15, STRN3, TMPRSS11D, TSPYL5, TUBA1C, UBA1, UGT2B11, VCAM1, WHAMM, ZAP70

Column: FSN3-13-e70239-s001.xlsx-2-Unnamed_154
Genes (51): ACOT4, ADGRE1, ADH7, AKR1C3, ALDH1A1, ATP6V0A1, B3GAT2, CCR10, CORO7-PAM16, COX15, CYP2B6, DIP2C, DNAJC27, DSTYK, EPRS1, F8, FAAH, FOXE1, FOXG1, FTCD, GABBR2, GLT8D2, GLUD1, GNRHR, GSK3A, HAGH, HP, IMPA1, KCNA10, MAN2B2, MEIS1, MUTYH, MX2, NDUFV1, NFKB1, NGB, NME3, NPEPL1, PLAT, PLK2, PM20D1, SEC61A1, SIRT4, SLC22A23, SLC7A8, SMYD1, STEAP3, TBK1, TGFBI, TMPRSS5, UGT2B10

Column: FSN3-13-e70239-s001.xlsx-2-Unnamed_155
Genes (51): ACBD7, ACSS1, ALDH3B2, ATF7-NPFF, CELA3B, CYP2A6, CYP2R1, DCLK1, DNAJA3, EBPL, ECI2, EFTUD2, EPHA4, FOXD4L4, GALR3, GPAM, HAL, HK2, HPGDS, HSP90B1, HTR7, IRAK2, KLK10, KLK15, METTL1, MTOR, NCAPH, NME3, NTHL1, OBSCN, OPA1, PDCD11, PDHB, POLR2F, PPM1H, PRSS12, PRTN3, PTPRG, RAC2, SEPTIN14, SERPINB1, SI, SLC7A10, TALDO1, TAS2R30, TCF7, TG, TPO, TPSAB1, XYLT1, ZFP36L2

Column: FSN3-13-e70239-s001.xlsx-2-Unnamed_156
Genes (50): ABCC6, ABCF3, ALDH16A1, AMPD2, ATP6V0A2, B2M, CCNB2, CD83, CHP1, CHRNA4, CLEC4M, CLIC4, CYP2C8, CYP4V2, DOLK, ECHDC2, F10, FCGR2B, GAST, GPR39, IGF2, KCNA5, KLK15, LCTL, LOX, LRP5, MDN1, MED19, METAP2, MTF1, NAGLU, NOP10, NPB, PIK3CB, PLA2G2D, PRDX1, PRDX5, PRKAG2, PRSS33, PSME2, PVR, RORA, RPL10A, SCARB1, SERPINE2, SRPK1, STX7, UBE2D4, UCP1, XPNPEP1

Column: FSN3-13-e70239-s001.xlsx-2-Unnamed_157
Genes (47): ABCC2, ACOT1, ALB, ALOX12, ARL9, CAT, CD1E, CLCN6, COASY, COG2, CYP4A11, DYNLT1, ESD, EXOC2, FAR1, GPX8, GRHL1, HACL2, HAO1, HIBCH, HK3, HLA-C, HPN, HSPA9, HTRA1, ITGB7, MAPK7, NAA10, NFE2L3, NPS, OTC, OVCH1, PCBP3, RAD51C, RGS18, RHOJ, RXFP3, SELP, SLC9A2, SUGP1, TAS2R50, TBL1XR1, TBPL2, TFAM, TH, THBS2, TNC
